Paper: PMC10585101
Gene lists read by software from the paper's tables and supplementary files (Rummagene). Names were converted to human gene symbols, whatever the organism studied; row order is not kept.

Column: fmed-10-1239056.nxml--Gene
Caption: (HTRA1), and fibroblast activation protein (FAP) were synthesized by Sangon Biotech (Shanghai) Co., Ltd. (**Table 1**)  Primer sequencesGAPDHLTBP2ASPNISLRMFAP4FNDC1PODNHTRA1FAP
Genes (9): HTRA1 PODN LTBP2 FAP GAPDH ISLR ASPN MFAP4 FNDC1
